Paper: PMC7237299
Gene lists read by software from the paper's tables and supplementary files (Rummagene). Names were converted to human gene symbols, whatever the organism studied; row order is not kept.

Column: PRP2-8-e00592-s002.docx-1-Gene_name
Caption: housekeeping genes and converted to fold. All primer sequences are listed in the Tables **S1‐S3**  Table S1‐S3  Click here for additional data file
Genes (6): DIO2, IGFBP3, PPARA, PPARGC1A, PRDM16, UCP1
